Gene lists read by software from the paper's tables and supplementary files (Rummagene). Names were converted to human gene symbols, whatever the organism studied; row order is not kept.

Genes (5): CZIB DKK3 HTRA1 SPAG8 TMEM59
Column: BMRI2015-746970.pdf-13-miR-26b

Paper: PMC4413257
